Gene lists read by software from the paper's tables and supplementary files (Rummagene). Names were converted to human gene symbols, whatever the organism studied; row order is not kept.

Genes (21): ACBD3, CATSPER4, CCNY, CDH13, DZIP3, FMOD, GNL3, GPR19, GPR88, HLA-DPB1, KRTAP4-8, NNT, PDGFRL, PM20D1, PROSER2, PRPH, RGL2, SLC17A9, UBTF, WT1, YAP1
Column: fpsyt-15-1297760.nxml-Table_2-Unnamed_3

Genes (14): AGBL2, E2F7, ECHDC1, EHD2, FBXW8, GET4, GRHL1, KYAT3, PROSER2, SLC17A9, TBCA, TIMP2, ZBTB10, ZNF492
Column: fpsyt-15-1297760.nxml-Table_2-Unnamed_8

Genes (27): CORO1C, ECHDC1, GET4, HDAC1, HDAC2, HDAC3, HDAC6, HDAC9, HLA-A, HLA-B, HLA-C, HLA-DMB, HLA-DPA1, HLA-DPB1, HLA-DQA1, HLA-DQB1, HLA-DRA, HLA-E, KAT5, KDM5A, KMT2E, PRMT1, PRMT5, SET, SIRT2, TBCA, ZFAND2A
Column: fpsyt-15-1297760.nxml-Table_3-Gene_name

Genes (29): ACTB, CHLSN, CORO1C, ECHDC1, GET4, HDAC1, HDAC2, HDAC3, HDAC6, HDAC9, HLA-A, HLA-B, HLA-C, HLA-DMB, HLA-DPA1, HLA-DPB1, HLA-DQA1, HLA-DQB1, HLA-DRA, HLA-E, KAT5, KDM5A, KMT2E, PRMT1, PRMT5, SET, SIRT2, TBCA, ZFAND2A
Column: Table_3.xlsx-Table_S3-Table_S3_Gene_expression_primer_list_Primer_sequence_of_genes_in_the_expression_analysis

Genes (559): AADAT, ABAT, ACSS3, ACTA1, ACTN2, ACY3, ADAM12, ADAM32, ADAMTS12, ADAMTS14, ADAMTS5, ADARB2, ADGRA1, ADGRL2, ADGRV1, ADRB3, AGBL4, AHNAK2, AKAIN1, ALX1, ALX4, ANK3, ANO3, ARHGAP24, ARHGEF10, ARPP21, ARRDC4, ARSB, ARSJ, ASCL2, ASIC2, ASTN1, ATOH1, ATP5MC2, BARHL2, BARX2, BCL9, BOLL, BRINP2, BSX, BTBD3, C14orf132, C1QL2, CA10, CA12, CA3, CA8, CABYR, CACNB2, CADM2, CADPS, CADPS2, CALCR, CAT, CAVIN3, CBLN1, CCDC178, CCDC185, CCDC68, CCDC8, CCDC81, CCK, CCNA1, CCSER1, CD164L2, CD34, CDH18, CDH20, CDH8, CDO1, CELF4, CFAP65, CFL2, CGNL1, CHGA, CHRNA3, CHST13, CIART, CIDEA, CIMIP1, CIMIP2C, CKB, CLEC14A, CLVS2, CLXN, CNR1, CNTN5, COL11A1, COL12A1, COL16A1, COL1A2, COL7A1, COLEC11, CPQ, CPXM2, CR2, CRABP1, CREG2, CRISP2, CRISPLD1, CRYBA2, CSMD3, CTNNA2, CTSL, CWH43, CYB5R3, CYP2J2, CYP4X1, CYP7B1, CYTH1, DACT2, DCLK2, DDR1, DES, DGKG, DHX16, DKK3, DLC1, DMRT2, DMRTA2, DNAH14, DNAH9, DNAJC6, DOC2A, DOCK1, DPP6, DPYS, DPYSL3, DRGX, DSC3, DSCAM, DUSP6, DYNLT5, EBF2, EBF3, EDN3, EFEMP1, EFS, EGFLAM, EGLN3, ELAVL2, ELMOD1, EN1, EPB41L3, EPHA3, EPHA6, EPHA7, EPS8, ERBB4, ERICH3, ERICH6B, ESR1, ESYT3, ETV1, EVA1A, EYA4, FAAH, FADS6, FAM110C, FAM13C, FAM3B, FDFT1, FERMT2, FGF12, FGF20, FGF3, FGF5, FGFR2, FGFRL1, FIGLA, FLOT1, FMOD, FOXK2, FSTL5, GABRA1, GABRB1, GABRG2, GAD2, GADL1, GAL, GALNT13, GALNT17, GALNTL6, GALR1, GAS2L3, GATA4, GDAP1L1, GFRA1, GHR, GHSR, GLRB, GLS2, GNG4, GNMT, GOLIM4, GPR139, GPR150, GPR6, GPR78, GPRC5C, GPX4, GRIA2, GRIA4, GRIK1, GRIK2, GRIK4, GRIN2A, GRIN2B, GRM1, GRM2, GRM7, GSC, GSX1, GTF2IRD1, GTSE1, GUCY1A1, GUCY1B1, GULP1, HAS3, HCN1, HELT, HHIPL1, HIC1, HMGCLL1, HOOK1, HOPX, HPCA, HS3ST1, HS3ST2, HS3ST6, HTR1E, HTRA1, IGFBP3, INSC, INTU, IRS2, ISM1, ISOC2, ITGA8, KBTBD12, KCNA4, KCNC2, KCNJ12, KCNK1, KCNK10, KCNN2, KCNS3, KDR, KIAA1217, KL, KLF4, L3MBTL4, LAMC2, LAX1, LDHC, LHX6, LMX1A, LOX, LRAT, LRRC14B, LRRC4C, LRRC7, LTB, LTF, LUZP2, LVRN, LY6G5C, LY6K, LYNX1, LYPD6, MAGI1, MAJIN, MAL2, MAP1B, MAP2, MARCHF4, MATK, MATN3, MCF2L, ME3, MEGF10, MEOX2, METTL24, MICU3, MIPOL1, MLXIPL, MME, MMP2, MRAS, MRC2, MSX1, MSX2, MTMR7, MTNR1B, MYF5, MYLK, MYOCD, MYRIP, NAA30, NAALAD2, NALF1, NDRG4, NEUROG1, NFYC, NKAIN3, NKAIN4, NKX6-1, NOX4, NPAS3, NPY, NPY1R, NR2E1, NR5A2, NRXN3, NTM, NTSR2, NUFIP2, NWD2, NXPH1, OGDHL, OLFM1, OLFM3, OPCML, OPRK1, OPRM1, OR2I1, OTOP3, OTP, P2RY1, PAK5, PALM2AKAP2, PARVA, PAX1, PCDH20, PCDH8, PCDHB12, PCDHB6, PCDHB7, PCDHGA1, PCLAF, PCLO, PCOLCE2, PDE11A, PDE1C, PDE4D, PDGFRL, PDZRN4, PEX5L, PHACTR2, PHACTR3, PHLDA3, PHOX2A, PHYHIPL, PIEZO2, PLA2G7, PLA2R1, PLCXD3, PLD5, PLEKHM3, PLK2, PLOD2, PLPP4, PM20D1, PNPLA5, POM121L2, POPDC3, POU2AF1, POU3F2, POU5F1, PPFIA2, PPP2R2B, PRELID2, PREX2, PRKG1, PRKG2, PRLR, PRR16, PTCHD4, PTN, PTPRB, PTPRG, PTPRR, PXDN, PYGO1, QRFPR, RAB32, RAD18, RALYL, RANBP17, RARB, RASEF, RASGRF1, RASSF6, REC8, RFX6, RGMA, RGS22, RGS7, RGS7BP, RHBDD1, RHCG, RHOJ, RIMS2, RIPPLY2, RNF175, RNF180, RNF39, ROBO1, ROBO3, RORA, RPH3A, RPP30, RSPO2, RUNX1T1, RXFP3, RXRG, RYR2, SAMD12, SBSPON, SCGN, SCN4B, SELENON, SEMA6D, SERHL2, SERTM1, SFRP2, SGMS2, SH3GL2, SHANK2, SHH, SHISA3, SIAH3, SIRAL2, SIX1, SLC10A4, SLC13A5, SLC16A12, SLC24A4, SLC25A16, SLC25A2, SLC32A1, SLC35F4, SLC38A1, SLC4A10, SLC5A7, SLC6A1, SLC6A11, SLC6A15, SLC6A2, SLC6A4, SLIT2, SLIT3, SLITRK1, SLITRK3, SMTNL2, SNAP91, SNTG1, SNX31, SOX1, SOX30, SPAG6, SPEG, SPHKAP, SPIDR, SPOCK1, SPOCK2, SPOCK3, SPON1, SRD5A2, SRRM4, SSTR1, ST6GAL2, STING1, STK32B, STMND1, STXBP5L, SUN1, SVEP1, SYBU, SYDE1, SYN3, SYPL2, SYT1, SYT6, SYT9, TACC2, TACR1, TACR3, TAGLN3, TBC1D15, TBR1, TBX18, TBXT, TDRP, TENM4, TGFBI, THBS2, THSD7A, TLL1, TLX3, TMEM134, TMEM171, TMEM196, TNFAIP8, TNFRSF11B, TNFRSF18, TOX2, TPD52L1, TRH, TRIM31, TRIM58, TRPC3, TRPC4, TSLP, TTC22, TTC6, TTPA, TUBGCP5, UBE2T, UCP1, UNC5D, UNC80, UQCC1, VAX2, VENTX, VGLL3, VSNL1, VSTM2A, VSX2, VWDE, WDR17, WFIKKN2, WNT10B, WNT2, WWC1, ZDHHC21, ZFP42, ZFP57, ZIC2, ZIK1, ZNF135, ZNF234, ZNF331, ZNF354C, ZNF454, ZNF471, ZNF502, ZNF562, ZNF629, ZNF677, ZNF70, ZNF784, ZNF790, ZNF804A, ZNF835, ZSCAN1, ZSCAN18, ZSWIM2, ZWINT
Column: Table_4.xlsx-Table_S6_Response_DMR-Unnamed_30

Genes (24): CATSPER4, CCDC185, CFAP46, CFL2, DAB1, EPS8L1, FIP1L1, GALNT9, GNE, ITGB4, MFGE8, MLLT10, MYCBPAP, PCDHB4, PDGFRL, PM20D1, PRRT4, RNF207, SLC10A4, SLC1A1, SULT2B1, TUBGCP5, TUSC1, ZNF492
Column: Table_9.xlsx-Table_S23_Correlation_with_brai-Unnamed_2

Genes (7): ANK2, BRD3, FRMD4A, KIRREL3, OPRK1, SEMA6D, SLC17A9
Column: Table_9.xlsx-Table_S23_Correlation_with_brai-Unnamed_5

Paper: PMC10954811
